Gene lists read by software from the paper's tables and supplementary files (Rummagene). Names were converted to human gene symbols, whatever the organism studied; row order is not kept.

Genes (23): ADAMTS13, IGFALS, FN1, PCYOX1, GPLD1, FCGR3B, ITIH3, C2, CA1, IGFBP3, PRDX2, ABCB9, SOD3, TF, AGT, APOF, LILRA3, AFM, LUM, LYZ, LTF, CFD, RBP4
Column: EMS217227-supplement-Table_1.pdf-0-Protein_gene_name

Genes (25): COL6A3, LDHA, CNDP1, LGALS3BP, PIP, F11, GAPDH, SERPINA1, PROCR, APOA4, APOM, TGFBI, FETUB, TTR, PKM, B2M, GC, APOD, APMAP, HSPA6, HABP2, HSPG2, VCAM1, APOC1, SAA4
Column: EMS217227-supplement-Table_1.pdf-1-CAMP

Genes (24): CST3, B4GALT1, CD44, SERPINA4, ANTXR1, AZGP1, PPBP, PGLYRP2, A2M, ITIH1, CRTAC1, CETP, FBLN1, C1R, F5, APOL1, ALDOA, VTN, CLU, F13A1, MASP2, HGFAC, F13B, CDH5
Column: EMS217227-supplement-Table_1.pdf-2-ORM2

Genes (18): GSN, CTSD, F12, LRP1, RNASE4, ECM1, THBS4, PRG4, RARRES2, VASN, F2, CASP14, PVR, PROS1, MBL2, C3, CD14, PIGR
Column: EMS217227-supplement-Table_1.pdf-3-IGHV2-70D

Genes (22): TFRC, CPQ, PLG, HRG, APOE, ICOSLG, MCAM, MMP2, IGF2R, NID1, PRSS3, PTPRJ, COMP, C6, F9, ORM1, C1QC, C9, MASP1, MAN1A1, CLEC3B, SERPIND1
Column: EMS217227-supplement-Table_1.pdf-4-IGLC3

Genes (24): CFB, FCN2, APCS, ANGPTL6, HSPA5, ITIH2, CP, ATRN, DBH, PLXDC2, HPR, HPX, ALCAM, SERPINC1, C1QB, APOC2, SERPING1, FGA, FCGBP, C4BPA, IL1RAP, HSP90B1, FGB, HP
Column: EMS217227-supplement-Table_1.pdf-5-IGKC

Genes (21): CFHR5, LRG1, EFEMP1, AMBP, F10, KNG1, CDH13, PRR4, SERPINF1, C1S, CPN1, CD5L, APOC4, CFI, SAA2, CFH, C8B, AHSG, PTGDS, FCGR3A, C8A
Column: EMS217227-supplement-Table_1.pdf-6-IGHV1-46

Genes (19): MST1, SERPINA3, IGLL1, CFHR1, PON3, APOA2, C4A, PROZ, SERPINA5, APOB, IGLL5, NRP1, SPP2, SERPINA6, LCAT, FBLN5, LYVE1, SELENOP, JCHAIN
Column: EMS217227-supplement-Table_1.pdf-7-FCN3

Genes (20): QSOX1, C5, ITIH4, SERPINF2, SHBG, COL6A1, A1BG, PI16, SELL, F7, GPX3, LBP, TNXB, GP1BA, C7, C4B_2, APOA1, DSG1, PON1, BCHE
Column: EMS217227-supplement-Table_1.pdf-8-SERPINA10

Genes (20): BTD, C8G, CHL1, ART3, APOH, APOC3, CFHR4, VWF, LCP1, CPB2, C4BPB, CPN2, PLTP, CRISP3, PROC, DCD, COLEC11, GLIPR2, FGG, KLKB1
Column: EMS217227-supplement-Table_1.pdf-9-IGLV3-21

Genes (19): SHBG, ABCB9, CPB2, FGA, FGG, C4B_2, C1RL, CETP, BTD, CASP14, CAMP, PLTP, CFH, PROS1, VWF, CFB, PPBP, C5, C1S
Column: EMS217227-supplement-Table_1.pdf-11-Protein_gene_name

Genes (17): MASP1, C4BPA, C4A, NID1, BCHE, C4BPB, PRG4, B4GALT1, LBP, ALDOA, CNDP1, VASN, MASP2, MST1, SERPINA5, C3, KLKB1
Column: EMS217227-supplement-Table_1.pdf-12-GC

Genes (24): FN1, SERPINF1, MAN1A1, F13B, CPN2, SERPINA1, AMBP, A2M, SERPING1, MCAM, PIP, HPR, PI16, TTR, CFHR4, APOC4, CFI, F10, PRDX2, F9, SERPINA10, APOF, IGFALS, AFM
Column: EMS217227-supplement-Table_1.pdf-13-C6

Genes (17): APOC2, QSOX1, PLXDC2, B2M, APOL1, CRISP3, F11, HGFAC, FGB, C8A, ORM2, C2, C1R, LYZ, IGF2R, LRP1, HABP2
Column: EMS217227-supplement-Table_1.pdf-14-AZGP1

Genes (23): VTN, TGFBI, SERPINA7, C9, CLU, ANTXR1, APOC1, SERPINF2, LGALS3BP, SELENOP, SERPIND1, MBL2, ECM1, VCAM1, DBH, TFRC, LRG1, FCN3, LTF, IGLL1, ORM1, APOA2, F13A1
Column: EMS217227-supplement-Table_1.pdf-15-SERPINA6

Genes (23): CD5L, SERPINA4, FBLN5, CDH13, FETUB, LILRA3, LDHA, APOA1, APOE, SOD3, CA1, GP1BA, PROC, SERPINA3, SAA4, HSPG2, PCYOX1, RNASE4, CD44, LUM, LPA, NRP1, APCS
Column: EMS217227-supplement-Table_1.pdf-16-SAA2

Genes (18): COL6A1, ART3, ITIH2, IGLL5, PROZ, TF, ANGPTL6, FCGBP, APOD, APOC3, DSG1, FCN2, HSPA5, APMAP, C8B, CLEC3B, PTGDS, CFHR5
Column: EMS217227-supplement-Table_1.pdf-17-IGHM

Genes (23): ADAMTS13, COMP, PRSS3, AHSG, SELL, F5, HSP90B1, APOA4, ALCAM, PTPRJ, PIGR, COL6A3, APOB, HSPA6, CP, GAPDH, PROCR, KNG1, GLIPR2, CPQ, C1QB, ICOSLG, HPX
Column: EMS217227-supplement-Table_1.pdf-18-C1QC

Genes (25): FCGR3A, PKM, C7, F2, PGLYRP2, IGFBP3, LCAT, SPP2, RARRES2, SERPINC1, FBLN1, TNXB, HP, APOH, IL1RAP, ITIH1, PON3, CPN1, GPLD1, CST3, AGT, C8G, ITIH4, MMP2, FCGR3B
Column: EMS217227-supplement-Table_1.pdf-19-COLEC11

Genes (25): GSN, CRTAC1, CDH5, PRR4, PVR, PON1, CTSD, DCD, APOM, F7, GPX3, JCHAIN, CD14, ATRN, HRG, PLG, A1BG, LYVE1, LCP1, ITIH3, CFD, RBP4, CFHR1, F12, EFEMP1
Column: EMS217227-supplement-Table_1.pdf-20-CHL1

Genes (19): TTR, AFM, CFD, GPLD1, ADAMTS13, LYZ, C2, FCGR3B, FN1, RBP4, IGFALS, ABCB9, IGFBP3, PCYOX1, PRDX2, CA1, LILRA3, ITIH3, TF
Column: EMS217227-supplement-Table_1.pdf-22-Protein

Genes (21): APOC1, SAA4, HSPG2, APMAP, COL6A3, SOD3, HABP2, FETUB, LGALS3BP, SERPINA1, PKM, CNDP1, LTF, GAPDH, CAMP, APOF, LUM, VCAM1, AGT, TGFBI, F11
Column: EMS217227-supplement-Table_1.pdf-23-7

Genes (17): CLU, HSPA6, CST3, C1R, APOA4, FBLN1, SERPINA4, APOD, B2M, CRTAC1, GC, PPBP, CETP, A2M, PROCR, LDHA, APOM
Column: EMS217227-supplement-Table_1.pdf-24-PIP

Genes (17): ORM2, MAN1A1, ITIH1, GSN, AZGP1, MASP2, ALDOA, PVR, PIGR, PROS1, F13B, ECM1, VTN, THBS4, B4GALT1, ANTXR1, CD14
Column: EMS217227-supplement-Table_1.pdf-25-IGKV2D-30

Genes (12): C9, HGFAC, C3, C1QC, MBL2, LRP1, APOL1, CDH5, F5, PGLYRP2, F13A1, CD44
Column: EMS217227-supplement-Table_1.pdf-26-CASP14

Genes (16): CTSD, MCAM, ORM1, PRSS3, CP, RNASE4, FGA, F9, PRG4, VASN, RARRES2, CPQ, F12, LRG1, CLEC3B, FCGBP
Column: EMS217227-supplement-Table_1.pdf-27-F2

Genes (20): FGB, SERPINF1, C1QB, NID1, HP, MMP2, HPR, IGF2R, PTGDS, ITIH2, IL1RAP, PLXDC2, SERPINC1, TFRC, FCN2, SERPIND1, APOE, C6, PLG, APOC2
Column: EMS217227-supplement-Table_1.pdf-28-PTPRJ

Genes (18): HPX, APOC4, C4BPA, ANGPTL6, C8B, HSPA5, COMP, ATRN, PRR4, ICOSLG, HRG, SELENOP, MASP1, APCS, SERPING1, CFB, HSP90B1, ALCAM
Column: EMS217227-supplement-Table_1.pdf-29-12

Genes (14): C4A, NRP1, SERPINA5, GPX3, C8A, KNG1, CFI, FCGR3A, JCHAIN, CFH, SHBG, IGLL1, DBH, ITIH4
Column: EMS217227-supplement-Table_1.pdf-30-IGLV3-27

Genes (16): LYVE1, AMBP, EFEMP1, C1S, CFHR1, AHSG, FBLN5, F10, CDH13, BCHE, SPP2, CFHR5, GP1BA, ART3, CD5L, COLEC11
Column: EMS217227-supplement-Table_1.pdf-31-LBP

Genes (16): PROZ, SERPINA3, SAA2, C1RL, LCAT, F7, CHL1, APOA1, A1BG, PON3, PROC, APOB, IGLL5, DCD, SERPINA7, PI16
Column: EMS217227-supplement-Table_1.pdf-32-SERPINF2

Genes (18): C4B_2, BTD, SERPINA10, CPN1, MST1, DSG1, APOA2, LCP1, COL6A1, CRISP3, CPN2, VWF, SERPINA6, QSOX1, SELL, PON1, LPA, C5
Column: EMS217227-supplement-Table_1.pdf-33-IGLV3-21

Genes (13): ALB, TNXB, CPB2, C7, PLTP, APOC3, CFHR4, FCN3, KLKB1, FGG, GLIPR2, C4BPB, C8G
Column: EMS217227-supplement-Table_1.pdf-34-APOH

Genes (13): VWF, BTD, CFB, FGA, CFH, C1RL, ABCB9, CASP14, FGG, CAMP, PROS1, CETP, PPBP
Column: EMS217227-supplement-Table_1.pdf-35-Protein_gene

Genes (15): LRG1, C1S, C4B_2, GC, SERPINA10, MAN1A1, NID1, C4BPA, IGFALS, PLTP, C5, SERPINA1, CPB2, KLKB1, ALDOA
Column: EMS217227-supplement-Table_1.pdf-36-LBP

Genes (17): LILRA3, SAA2, F10, APOC4, CPN2, SHBG, CFHR4, C6, SERPINA7, SERPINA5, C3, CNDP1, C4BPB, PIP, PRG4, MASP1, CFI
Column: EMS217227-supplement-Table_1.pdf-37-AFM

Genes (19): C8A, B4GALT1, C2, LRP1, BCHE, C9, SERPIND1, APOF, PLXDC2, PI16, F13B, MST1, VTN, CRISP3, ORM2, MCAM, VASN, SERPINA6, LYZ
Column: EMS217227-supplement-Table_1.pdf-38-IGHV3-38

Genes (16): HPR, APOL1, C4A, FN1, APOC2, MASP2, FGB, PTGDS, HGFAC, IGF2R, F11, DBH, C1R, HABP2, SERPING1, AZGP1
Column: EMS217227-supplement-Table_1.pdf-39-F9

Genes (20): ART3, NRP1, MBL2, TFRC, C8B, HSPG2, A2M, B2M, APCS, AMBP, LPA, FETUB, QSOX1, SERPINF2, ORM1, SERPINF1, PROC, LGALS3BP, APOD, CDH13
Column: EMS217227-supplement-Table_1.pdf-40-F13A1

Genes (14): TGFBI, GPX3, PRDX2, FCN2, VCAM1, ITIH3, SERPINA3, APOC1, TNXB, ITIH4, FCGBP, ANTXR1, COL6A3, ICOSLG
Column: EMS217227-supplement-Table_1.pdf-41-IGKV1-13

Genes (16): SAA4, AGT, PROCR, GLIPR2, CPN1, PIGR, ANGPTL6, C1QB, GP1BA, RBP4, FBLN5, HSPA5, SOD3, RNASE4, CLU, C1QC
Column: EMS217227-supplement-Table_1.pdf-42-IGHV3OR16-12

Genes (15): HBD, CLEC3B, PKM, FBLN1, CA1, SELENOP, LTF, PROZ, SERPINA4, TTR, PON3, ALCAM, APOE, IGLL1, APMAP
Column: EMS217227-supplement-Table_1.pdf-43-IGHG1

Genes (22): ECM1, PRSS3, SELL, LUM, ITIH2, PCYOX1, AHSG, GSN, CD5L, F2, IGFBP3, LDHA, APOC3, HRG, IGLL5, TF, CDH5, DSG1, HP, SPP2, APOA2, HSPA6
Column: EMS217227-supplement-Table_1.pdf-44-APOA1

Genes (18): COL6A1, GAPDH, FCN3, F7, HPX, CFHR5, APOB, CPQ, DCD, F5, PGLYRP2, GPLD1, C8G, HBA2, JCHAIN, CD44, CTSD, CD14
Column: EMS217227-supplement-Table_1.pdf-45-IGLV3-9

Genes (19): HSP90B1, PTPRJ, CST3, ADAMTS13, APOA4, LCAT, F12, EFEMP1, APOM, ITIH1, FCGR3B, A1BG, KNG1, MMP2, FCGR3A, PRR4, APOH, THBS4, CFD
Column: EMS217227-supplement-Table_1.pdf-46-IGKV2-30

Genes (17): LYVE1, LCP1, SERPINC1, HBB, ALB, C7, CRTAC1, PLG, ATRN, CHL1, CP, RARRES2, PON1, IL1RAP, PVR, COMP, CFHR1
Column: EMS217227-supplement-Table_1.pdf-47-COLEC11

Genes (20): LBP, C5, APOC4, F12, PPBP, FGG, C8B, CFHR5, CFB, APOL1, HP, C3, C1RL, C8A, CFH, C4BPB, PROS1, C9, C4BPA, ANGPTL6
Column: EMS217227-supplement-Table_1.pdf-48-var1

Genes (18): SOD3, TF, ITIH2, MST1, PRG4, MASP1, PRR4, C4BPA, NRP1, SERPIND1, C5, PROS1, PIP, MAN1A1, SHBG, FGA, FGB, LRG1
Column: EMS217227-supplement-Table_1.pdf-49-CTSD

Genes (19): PPBP, AFM, C4BPA, F5, CPB2, PRSS3, FGG, NID1, CST3, C1RL, RBP4, LBP, SERPINF1, VWF, ITIH4, FGA, CFH, GPLD1, CETP
Column: EMS217227-supplement-Table_1.pdf-50-FGA

Genes (24): RARRES2, LBP, JCHAIN, HSPA5, C6, CD5L, PRDX2, APOA1, CFB, C8A, C1R, A2M, CRISP3, TF, C2, F9, C1RL, GC, BTD, APOB, PRG4, C1S, PLXDC2, BCHE
Column: EMS217227-supplement-Table_1.pdf-51-PLTP

Genes (24): SERPINA10, IGFALS, F11, CPB2, PIP, VTN, KLKB1, F2, PPBP, PLXDC2, SOD3, C3, PLTP, SERPINA3, SHBG, CNDP1, GSN, PROCR, GAPDH, PROS1, PI16, SELL, ART3, C5
Column: EMS217227-supplement-Table_1.pdf-53-LUM

Genes (21): APOB, FCGR3A, BTD, C4A, HABP2, CFH, CFI, TFRC, HSPG2, HBD, F13A1, C4BPB, C3, APOC4, AGT, FGG, APOF, IGFALS, HBA2, MBL2, AHSG
Column: EMS217227-supplement-Table_1.pdf-54-F10

Genes (20): PROZ, ALCAM, PTGDS, SAA2, TFRC, MAN1A1, ORM1, C6, PI16, PON3, NRP1, SERPIND1, HGFAC, ORM2, PRG4, LGALS3BP, CDH13, VASN, PPBP, SERPINA5
Column: EMS217227-supplement-Table_1.pdf-55-IGHV6-1

Genes (23): ALDOA, C4BPB, CETP, SERPINA6, PTGDS, PI16, APOL1, PGLYRP2, APCS, SAA2, PRG4, FBLN5, FCGBP, PON3, CFHR5, SERPINA10, CRISP3, CPB2, MCAM, B4GALT1, CPN2, FN1, ITIH1
Column: EMS217227-supplement-Table_1.pdf-56-IGKV1-13

Genes (27): F13B, C4BPB, C2, SERPINF2, CPN1, HSPA6, CDH13, PRDX2, APOD, APOC4, ORM2, APOB, C9, CP, ORM1, SELENOP, ANTXR1, PCYOX1, COL6A3, VTN, SERPING1, PRSS3, C1QC, CFHR4, C6, APCS, HBD
Column: EMS217227-supplement-Table_1.pdf-57-SERPINA4

Genes (21): RARRES2, SERPINF2, FCGR3A, APOD, PRDX2, ANGPTL6, PIGR, TNXB, C8B, AHSG, MMP2, A2M, AFM, SHBG, SERPIND1, ITIH4, MASP2, PROC, CD14, C9, CETP
Column: EMS217227-supplement-Table_1.pdf-58-VWF

Genes (27): CNDP1, CD5L, HABP2, SERPINA1, ABCB9, CD44, HP, A1BG, GSN, HBB, ECM1, CASP14, LDHA, A2M, PROCR, LBP, SERPINA3, ANGPTL6, FGA, C4B_2, F10, COLEC11, HRG, PROS1, C4A, C8G, CLEC3B
Column: EMS217227-supplement-Table_1.pdf-59-BCHE

Genes (23): CFH, SAA2, LTF, LPA, HPX, PGLYRP2, CDH13, PIP, IGFALS, PTPRJ, SOD3, F11, DBH, SERPING1, KLKB1, THBS4, HRG, LILRA3, RBP4, APOL1, LRG1, CFD, CFI
Column: EMS217227-supplement-Table_1.pdf-60-IGHV1-3

Genes (20): TGFBI, EFEMP1, ITIH3, PI16, C2, MASP2, ALCAM, COMP, F11, CLU, F9, CFB, C4B_2, APOA4, APOB, TNXB, SOD3, FGG, SERPINA1, C9
Column: EMS217227-supplement-Table_1.pdf-61-IGF2R

Genes (22): SERPINA1, APOE, APCS, TNXB, GPX3, HABP2, BTD, CDH5, C7, C1RL, CA1, AGT, C1R, HSPG2, PROZ, IGFALS, CPN2, DBH, CPQ, F13B, GP1BA, F13A1
Column: EMS217227-supplement-Table_1.pdf-62-HSPA5

Genes (19): APOL1, LYVE1, PRG4, CETP, ADAMTS13, PON1, CA1, ANTXR1, CFHR1, ART3, SERPINF2, APOC1, HP, TFRC, PCYOX1, SERPINF1, APMAP, SERPINA10, PTPRJ
Column: EMS217227-supplement-Table_1.pdf-63-IGHA1

Genes (20): APOA2, HSPA5, HBB, HPR, B2M, FCGBP, SERPINA10, CPN2, VWF, APCS, FCGR3A, ART3, CST3, CDH5, CLU, CA1, PROCR, F7, ITIH4, ICOSLG
Column: EMS217227-supplement-Table_1.pdf-64-CFI

Genes (23): CFI, NID1, CP, C8G, ORM1, ATRN, PTGDS, SERPIND1, PI16, CPN1, LRP1, COMP, COLEC11, ITIH2, CPQ, IGLL5, LGALS3BP, CRTAC1, C4B_2, APOF, SERPINA1, AFM, JCHAIN
Column: EMS217227-supplement-Table_1.pdf-65-IGLV5-45

Genes (21): KLKB1, FBLN5, CD44, ALCAM, RNASE4, FGB, FGA, C3, LCAT, APOB, C2, CPN2, THBS4, APMAP, FCN2, A2M, APOC2, ANTXR1, MBL2, PCYOX1, SPP2
Column: EMS217227-supplement-Table_1.pdf-66-SERPINA6

Genes (18): CD14, VCAM1, LYVE1, PTGDS, AGT, PROC, C8B, PGLYRP2, MBL2, MAN1A1, ITIH1, GAPDH, MST1, F11, PVR, GC, CD44, IGF2R
Column: EMS217227-supplement-Table_1.pdf-67-PTPRJ

Genes (25): APOA2, LRP1, MASP1, SERPINA6, LGALS3BP, APOL1, SAA4, HBD, FCGBP, ABCB9, ATRN, C1R, C4B_2, PROCR, GSN, SERPINA4, ANTXR1, FETUB, F5, AHSG, APOC2, SERPINA7, LYVE1, C1S, PON1
Column: EMS217227-supplement-Table_1.pdf-68-IGHV1OR15-1

Genes (21): BCHE, ITIH3, IGFALS, QSOX1, C8B, IGFBP3, CFHR1, HSP90B1, HBD, A2M, HGFAC, ADAMTS13, MBL2, CD44, MASP1, FCN2, B2M, CFHR4, SERPINC1, HSPG2, IL1RAP
Column: EMS217227-supplement-Table_1.pdf-69-C8A

Genes (24): APOH, C4BPA, APOA1, HSPA6, HSP90B1, APOA2, C6, C1QC, FGA, ADAMTS13, APOA4, PIP, COL6A3, HABP2, APCS, F10, SERPING1, GP1BA, CFHR1, CAMP, DCD, APOC1, CA1, HPR
Column: EMS217227-supplement-Table_1.pdf-70-AFM

Genes (19): MCAM, TNXB, A2M, NRP1, VTN, FBLN5, ORM2, LCAT, SERPING1, ANGPTL6, PI16, B4GALT1, CFI, F5, PRR4, AGT, COLEC11, GPLD1, A1BG
Column: EMS217227-supplement-Table_1.pdf-71-CLU

Genes (24): FCGR3A, HPX, HSP90B1, F11, HRG, F13B, FGB, F5, CTSD, FCN3, FBLN1, HPR, HBA2, CLEC3B, CAMP, ICOSLG, APOB, DSG1, APOA1, FETUB, BTD, C4A, FBLN5, IGFBP3
Column: EMS217227-supplement-Table_1.pdf-72-ANTXR1

Genes (24): PROS1, RARRES2, SERPIND1, C8B, C4A, PROZ, CA1, ICOSLG, PLTP, PLXDC2, RNASE4, PROC, VTN, SERPINA5, SERPINC1, PVR, SELENOP, SERPINF1, SERPINA7, GLIPR2, SHBG, SELL, B2M, APOH
Column: EMS217227-supplement-Table_1.pdf-74-PIP

Genes (23): HSPG2, GLIPR2, SERPINA7, LYZ, QSOX1, PLTP, APOC4, CPQ, HBA2, PROZ, C1S, COL6A3, CD44, IGLL1, LPA, CFHR5, EFEMP1, F7, PCYOX1, SERPINA5, C3, GP1BA, HSP90B1
Column: EMS217227-supplement-Table_1.pdf-75-ECM1

Genes (20): KNG1, F13A1, HPX, SERPINA5, IGFBP3, APOC4, ABCB9, SERPINA10, PLG, HGFAC, F2, DSG1, APOC3, APOF, AHSG, PGLYRP2, FBLN1, HSPA5, CD5L, APOE
Column: EMS217227-supplement-Table_1.pdf-76-CPB2

Genes (18): C4A, GLIPR2, IL1RAP, CLU, SELL, C1QB, F12, CPQ, TTR, C8G, DBH, LRG1, C1S, ANTXR1, LUM, CASP14, AMBP, HBB
Column: EMS217227-supplement-Table_1.pdf-77-SERPINA5

Genes (25): FCGR3B, ABCB9, IGLL1, SAA2, TGFBI, VASN, CDH13, VCAM1, CHL1, GSN, APOC3, APMAP, KNG1, HBA2, SPP2, PTGDS, MAN1A1, FETUB, VTN, SERPIND1, MCAM, NID1, F12, C7, COMP
Column: EMS217227-supplement-Table_1.pdf-78-GPX3

Genes (20): CTSD, C8A, HPR, PRSS3, SPP2, HSPG2, CLEC3B, SELENOP, TGFBI, PROCR, APOA1, F13B, GLIPR2, HP, LTF, PON3, LPA, ALCAM, EFEMP1, LDHA
Column: EMS217227-supplement-Table_1.pdf-79-IGKV1-13

Genes (18): CFI, CPN1, HPX, HPR, GAPDH, ART3, GP1BA, F13A1, CTSD, C1QB, CPB2, C8A, CASP14, FCN2, C1S, GPX3, CFHR4, CPN2
Column: EMS217227-supplement-Table_1.pdf-80-APOC2

Genes (22): CAMP, ALDOA, LPA, SAA4, FETUB, FCN2, CPB2, NRP1, CD14, ATRN, LRP1, F13A1, RARRES2, SERPINA10, MASP1, SERPINF2, ORM1, SELENOP, PON3, BTD, PVR, CPN1
Column: EMS217227-supplement-Table_1.pdf-81-IGLV3-21

Genes (18): CD5L, ITIH3, LYZ, PROC, TTR, LUM, CD14, CLEC3B, ANGPTL6, APOC1, C1R, QSOX1, PROCR, FCN3, LTF, FN1, APOC3, CASP14
Column: EMS217227-supplement-Table_1.pdf-82-IGKV1-13

Genes (18): APOC2, HBA2, C2, SERPINA3, CAMP, IGFBP3, PIP, F7, C6, C1QB, ALCAM, F12, APMAP, FCGR3B, DCD, APOA2, GPX3, ALDOA
Column: EMS217227-supplement-Table_1.pdf-83-IGHG1

Genes (22): TTR, TGFBI, TF, VASN, B4GALT1, PGLYRP2, PRDX2, CRISP3, PIGR, PKM, KLKB1, LRG1, ITIH4, ITIH3, F5, SERPINA6, PRR4, LCAT, ORM2, SERPINA4, HBB, MASP2
Column: EMS217227-supplement-Table_1.pdf-84-IGKV3D-7

Genes (20): APCS, SERPINA7, APOM, PON1, JCHAIN, MMP2, LILRA3, C4A, BCHE, C7, CST3, FN1, SELENOP, PRDX2, HPR, SERPINA3, CAMP, VCAM1, C5, IL1RAP
Column: EMS217227-supplement-Table_1.pdf-85-IGHV4-34

Genes (23): DSG1, FN1, LPA, SELENOP, SELL, FCN2, APOD, IGFBP3, CRTAC1, F5, C8A, C8G, SERPINA5, PPBP, ABCB9, FCN3, APOA1, A1BG, ALDOA, FCGR3B, CFHR1, HPX, RARRES2
Column: EMS217227-supplement-Table_1.pdf-86-NID1

Genes (24): ECM1, HGFAC, IGF2R, PLTP, APOM, LRG1, IGLL1, VTN, SERPING1, C4B_2, AZGP1, LILRA3, KNG1, COL6A3, F13A1, C1S, SAA2, QSOX1, APOL1, FCGBP, TFRC, PLG, F13B, MMP2
Column: EMS217227-supplement-Table_1.pdf-87-PVR

Genes (19): PPBP, LYZ, APOF, KNG1, LTF, IL1RAP, C9, APOC1, FCGBP, ALDOA, ITIH2, HSPA5, TGFBI, NID1, C1RL, VWF, COMP, BCHE, APOM
Column: EMS217227-supplement-Table_1.pdf-88-RBP4

Genes (23): APOE, DBH, HRG, ITIH1, MASP2, HBD, EFEMP1, NRP1, LDHA, CFHR5, FGB, C1QB, TF, MCAM, SERPINC1, AMBP, SERPINF1, GPLD1, RARRES2, PON1, DSG1, LCAT, LCP1
Column: EMS217227-supplement-Table_1.pdf-89-MCAM

Genes (24): GSN, RNASE4, LDHA, MST1, PROS1, AHSG, PIGR, IGLL5, AMBP, IGF2R, MASP1, GC, F13B, GAPDH, CD14, FGG, CPN2, HABP2, APOH, HRG, VCAM1, GP1BA, CPQ, FCN2
Column: EMS217227-supplement-Table_1.pdf-90-PRSS3

Genes (21): F2, CNDP1, APOA2, KNG1, SERPINF1, LCP1, ADAMTS13, CLEC3B, GLIPR2, APOC1, COL6A1, F12, IGLL5, RBP4, SELL, ORM2, ABCB9, C1QC, CDH5, CFD, LYZ
Column: EMS217227-supplement-Table_1.pdf-91-IGHV5-51

Genes (18): NRP1, F10, APOA2, CD44, FN1, F2, THBS4, AZGP1, GAPDH, SPP2, ADAMTS13, APOE, ITIH2, GPX3, ORM2, C7, COLEC11, LCP1
Column: EMS217227-supplement-Table_1.pdf-92-F10

Genes (23): APOD, SERPINA6, FCGR3A, PKM, C9, SOD3, CFHR4, ART3, C3, SERPINA1, MMP2, B2M, LRP1, F2, MASP1, FBLN1, VWF, COL6A3, IGFBP3, APOC3, TF, SERPINF1, C1QB
Column: EMS217227-supplement-Table_1.pdf-93-IGKJ1

Genes (21): A1BG, CRISP3, TNXB, C8G, CRTAC1, F10, IGF2R, GC, SAA4, FCN3, VASN, CDH13, PGLYRP2, IGLL1, TTR, FETUB, APOH, QSOX1, TFRC, LCP1, ALDOA
Column: EMS217227-supplement-Table_1.pdf-94-IGKV2-24

Genes (21): F9, APOA4, CFHR5, APOE, PVR, A1BG, PROC, C7, SAA4, APMAP, CPN1, MASP2, SPP2, CFHR4, CD5L, SERPINF2, CP, AZGP1, RBP4, FCGR3B, CRTAC1
Column: EMS217227-supplement-Table_1.pdf-95-PROC

Genes (22): FBLN5, CLU, APOC3, ITIH2, APOA4, ECM1, ICOSLG, HP, PLG, COL6A3, HPX, HSPA6, CDH5, LUM, GPLD1, C1QC, APOM, APOC2, B2M, COL6A1, CASP14, PKM
Column: EMS217227-supplement-Table_1.pdf-96-IGLV3-19

Genes (21): CST3, PLXDC2, KNG1, CFD, RNASE4, LRP1, PRR4, COMP, CETP, ECM1, HBB, PIGR, APMAP, TNXB, SHBG, IGLL5, LGALS3BP, SELL, AFM, COL6A1, APOA1
Column: EMS217227-supplement-Table_1.pdf-97-IGKV1-12

Genes (23): ALCAM, GPLD1, ITIH1, SERPINA3, FCN3, LCAT, C1R, ADAMTS13, COLEC11, LYVE1, PLG, JCHAIN, PRDX2, HSPA6, F9, FCGBP, AGT, F12, ECM1, HGFAC, MMP2, C4BPB, LDHA
Column: EMS217227-supplement-Table_1.pdf-98-IGLV1-40

Genes (22): SPP2, APOF, CD5L, AZGP1, CRISP3, HBA2, PON3, APOC1, ATRN, PVR, CHL1, THBS4, SERPINC1, MST1, MMP2, APOM, AMBP, FCGR3A, IGFALS, FCN3, CETP, RBP4
Column: EMS217227-supplement-Table_1.pdf-99-PTGDS

Genes (19): HGFAC, DBH, IL1RAP, F9, LTF, MBL2, COMP, FGB, HRG, PKM, EFEMP1, PCYOX1, CRISP3, IGLL5, GLIPR2, ICOSLG, HSP90B1, MST1, LPA
Column: EMS217227-supplement-Table_1.pdf-100-COLEC11

Genes (24): PTPRJ, GC, ITIH4, PKM, APOC3, AMBP, BTD, AFM, APOC2, LYZ, C1QC, HBB, KLKB1, GPLD1, PLTP, SERPINC1, APOA4, TTR, ATRN, PROZ, F7, SHBG, B2M, THBS4
Column: EMS217227-supplement-Table_1.pdf-101-PON1

Genes (16): DCD, CST3, ITIH1, HBD, COL6A1, CNDP1, C6, IGLL5, CDH5, C5, CPQ, CFB, CFD, FETUB, FN1, CRTAC1
Column: EMS217227-supplement-Table_1.pdf-102-C1R

Genes (21): ART3, RNASE4, DCD, TTR, CLEC3B, VASN, FBLN1, ITIH1, VCAM1, LUM, APOE, SAA4, APOM, SERPINA4, LILRA3, MST1, CFHR1, PIGR, TGFBI, CNDP1, CHL1
Column: EMS217227-supplement-Table_1.pdf-103-ITIH3

Genes (22): F7, COL6A1, MBL2, IGLL1, DCD, PCYOX1, HSPA6, SERPINA6, C8G, SAA2, APOD, C1QC, LYVE1, QSOX1, CDH13, A1BG, C7, SOD3, CFHR5, FBLN5, LCP1, F2
Column: EMS217227-supplement-Table_1.pdf-104-APOD

Genes (20): PROZ, EFEMP1, SERPINF2, PLG, PRR4, BCHE, SERPINA1, FBLN1, CST3, CAMP, IL1RAP, CP, PTPRJ, VCAM1, DCD, CLU, CRTAC1, DSG1, AZGP1, B4GALT1
Column: EMS217227-supplement-Table_1.pdf-105-IGHV3-9

Genes (19): AZGP1, C8B, VWF, B4GALT1, APOF, PRSS3, CDH5, PRR4, DSG1, MAN1A1, SERPINA4, CFHR1, AHSG, LGALS3BP, GAPDH, THBS4, PTPRJ, SERPINA7, PON3
Column: EMS217227-supplement-Table_1.pdf-106-IGLV2-14

Genes (16): GSN, HSPG2, LYZ, IGLL1, APOH, PRSS3, LUM, SERPING1, APOA4, APOC4, TFRC, CHL1, SAA4, HSPA5, AMBP, LTF
Column: EMS217227-supplement-Table_1.pdf-107-KLKB1

Paper: PMC7619632
